Source: Rummagene, which extracts columns of genes from supplementary tables. Genes are given as human symbols even where the study used another organism, and not in the table's order.

Genes (6): KLF4, POU5F1, NANOG, SOX2, CD44, PROM1
Column: ott-8-3467.nxml--Gene_name
Caption: from Sangon biotech (Shanghai, People’s Republic of China), and the sequences are shown in **Table 1**  Primers for real-time PCR analysisβ-ActinHIF2PUTHIF-2αOCT4SOX2NANOGKLF4CD44CD133

Paper: PMC4664519
